Paper: PMC10730087 (part 2 of 4)
Source: Rummagene, which extracts columns of genes from supplementary tables. Genes are given as human symbols even where the study used another organism, and not in the table's order.

Column: develop-150-201899-Dataset4.xlsx-WT_v_UBE2B_Null2_WT_down-ext_gene
Caption: Click here for additional data file
Genes (1302): A1BG, ABCC1, ABCF1, ABHD17A, ABHD8, ABI2, ABR, ACAP2, ACKR3, ACLY, ACSM3, ACSS3, ACTB, ACTG1, ACTN4, ACY1, ADAM10, ADAMTS10, ADAMTS17, ADAMTS7, ADAMTSL2, ADAMTSL3, ADCK2, ADCY3, ADGRA2, ADGRL1, ADPGK, AGAP2, AGO1, AGPAT2, AGRN, AHDC1, AKT1S1, ALDH16A1, ALDH18A1, ALG3, ALKAL2, AMOT, AMOTL1, AMPD2, ANG, ANGPTL2, ANKRD30BL, ANKS1A, ANKS6, ANO8, AP2A1, AP2B1, AP5S1, APAF1, APBA3, APELA, APH1A, APLNR, APLP2, APOBEC3F, APRT, ARAP1, ARF1, ARF4, ARFGAP1, ARFGAP2, ARHGAP22, ARHGAP28, ARHGAP32, ARHGAP39, ARHGDIA, ARHGEF1, ARHGEF18, ARHGEF2, ARHGEF25, ARHGEF28, ARHGEF40, ARID1B, ARL4D, ARSI, ASMTL, ASPHD1, ASXL1, ATE1, ATF7-NPFF, ATIC, ATP10D, ATP11A, ATP11C, ATP2B4, ATP2C1, ATP6V0A1, ATP7B, ATP8B2, ATXN2L, ATXN7L3, AXIN2, AXL, AZIN2, B3GNT7, B4GALNT4, B4GALT7, BACE1, BAG6, BAHCC1, BAMBI, BAX, BAZ2A, BCAR1, BCHE, BCKDK, BCL11A, BCL7C, BCL9L, BCORL1, BDKRB2, BET1L, BEX3, BICRA, BID, BIRC5, BLOC1S3, BLOC1S4, BMP1, BMP4, BNC2, BOC, BOK, BTAF1, BTBD2, BZW1, C11orf24, C14orf132, C1QBP, C1QTNF1, C1QTNF3, C1QTNF6, C1RL, C2CD4C, CA11, CACNA1H, CACNB3, CACNG4, CACNG7, CAD, CADM1, CADM3, CALM1, CALR, CAMK2D, CAPN15, CAPN5, CAPZB, CARHSP1, CARM1, CASTOR1, CBARP, CBX2, CCBE1, CCDC102B, CCDC163, CCDC80, CCDC88A, CCND3, CD276, CD99, CDC25B, CDC42EP5, CDH11, CDH17, CDH24, CDK13, CDK16, CDK18, CDK9, CDKN1C, CDKN2A, CDON, CDR2, CDR2L, CEBPB, CELSR3, CEMIP, CENPV, CEP170, CEP57, CERS4, CERS5, CFAP410, CFI, CFL1, CHD3, CHMP2A, CHPF, CHPF2, CHST12, CHST15, CILP2, CIZ1, CLEC16A, CLPP, CLSPN, CLSTN1, CLSTN3, CLTA, CMIP, CNIH2, CNN3, CNNM2, CNOT12, CNOT9, CNP, CNPY4, COBLL1, COCH, COL11A1, COL14A1, COL15A1, COL16A1, COL1A1, COL1A2, COL26A1, COL27A1, COL3A1, COL5A1, COL6A1, COL6A2, COL6A3, COL8A2, COL9A3, COPA, CORO1B, COXFA4L2, CPAMD8, CPNE1, CPNE2, CPXM2, CPZ, CRABP1, CREB3L2, CREB3L4, CRELD2, CROCC, CRTAP, CSNK1A1, CSNK1E, CSNK1G2, CSRNP1, CTBP1, CTDNEP1, CTNND1, CTSB, CTSV, CUL5, CUL7, CXCL11, CXCL14, CYB5R2, CYBA, CYP26B1, CYP2S1, CYP2W1, DAAM2, DACT1, DAG1, DAPK1, DBN1, DBNL, DCAF13, DCAF5, DCAF7, DCN, DCX, DDHD2, DDR1, DEF8, DENND2A, DEXI, DGKZ, DGUOK, DHRSX, DICER1, DKK1, DLG5, DMWD, DNAJB9, DNAJC22, DNM1, DOC2A, DOCK6, DPF2, DPP10, DPYSL2, DRC7, DSC3, DTNB, DTX4, DUT, DVL3, DYNC2H1, EBPL, ECE1, EFEMP2, EFHC1, EFNA3, EFNA4, EFNA5, EFNB1, EFNB2, EFS, EGFL7, EGR3, EHD2, EIF2AK3, EIF3F, EIF4B, EIF4E2, EIF4G1, ELF4, EMILIN1, EML3, EML4, EMP1, ENC1, ENPP2, ENSA, ENTPD2, ENTREP3, EPB41L1, EPHB4, EPN1, EPN2, EPS8L1, ERI3, ERO1A, EVA1B, EVX1, EXD2, EXD3, EXOC7, EXT2, FAAP20, FADS2, FAHD1, FAM114A1, FAM171A2, FAM20C, FAM219B, FAM222B, FAM89A, FARP1, FASTKD4, FBLN1, FBLN2, FBLN7, FBRSL1, FBXL12, FBXL17, FBXL19, FBXO17, FBXO2, FBXO41, FBXW8, FBXW9, FCGRT, FDXR, FES, FGD1, FGFR1, FGFR2, FGFR3, FGFRL1, FHL3, FHOD1, FILIP1L, FKBP10, FKBP7, FMNL3, FMO5, FMOD, FNDC11, FOXA1, FOXP4, FOXS1, FRMD4A, FSTL1, FTH1, FTL, FURIN, FUT8, FZR1, G6PD, GAA, GALK1, GALNT5, GANAB, GAPDH, GAREM2, GAS1, GAS2L1, GATA4, GATA5, GATAD2A, GBGT1, GDF7, GGCX, GGT5, GLIS2, GLMP, GLT8D1, GMDS, GMIP, GMPPB, GNAI1, GNAI2, GNAS, GNB2, GNG2, GNPDA1, GPC3, GPR137, GPR146, GPR153, GPR176, GPRC5B, GPRC5C, GPRIN2, GPSM1, GRAMD1A, GRIK5, GRIN3B, GRK6, GRSF1, GSE1, GSN, GSPT1, GTF2H4, GYG2, H1-10, H2AJ, H2AX, HAUS4, HCFC1R1, HDAC7, HDGFL2, HDHD5, HDLBP, HECTD3, HECW2, HELZ2, HERPUD2, HES4, HEXB, HGH1, HIC1, HLA-A, HLA-B, HM13, HMCN1, HMCN2, HMG20B, HMGA2, HMGCL, HNRNPA1, HNRNPL, HNRNPUL1, HOMER3, HOXC4, HPCAL4, HS1BP3, HS3ST1, HS6ST1, HSD17B14, HSD3B2, HSPA2, HSPD1, HYAL2, ID1, IDUA, IER5L, IGF2, IGFBP2, IGFBP3, IGLON5, IL11, IL11RA, IL1R1, ILF3, INF2, INO80B, INPP5A, INPP5F, INTS8, IP6K2, IQCJ-SCHIP1, IRAK1, IRF3, IST1, ISYNA1, ITGA3, ITGA8, ITM2B, ITM2C, ITPRID2, JADE2, JDP2, JUND, KANK1, KANSL3, KCNC3, KCND1, KCNH3, KCNK1, KCNK6, KCNMA1, KCNN1, KCNS3, KDELR1, KDELR2, KDELR3, KDM1A, KDM2B, KDM4B, KDM5C, KDM6B, KDR, KHDRBS1, KHSRP, KIF17, KIF21B, KIF7, KIRREL1, KIRREL2, KISS1R, KIT, KLF16, KLHL29, KLHL36, KLHL42, KLRD1, KMT5C, KNDC1, KNOP1, KRT13, KRT18, KRT5, KRT8, LAMB1, LAMC1, LASP1, LAYN, LBX2, LDOC1, LEF1, LEMD2, LEPR, LEPROT, LETMD1, LGALS3BP, LGR6, LHPP, LIMA1, LIMD2, LIMK1, LMBR1L, LMCD1, LMF1, LMF2, LMNB2, LMO4, LMTK3, LNP1, LOXL3, LPAR1, LRCH4, LRFN3, LRFN5, LRP10, LRP1B, LRP5, LRRC55, LRRC8A, LRRC8D, LRRFIP1, LTBP3, LTBP4, LUM, LY6E, LZTR1, LZTS3, MACROH2A1, MAF, MAFB, MAFF, MAGED1, MAGED2, MAGED4, MAGED4B, MAGEL2, MAGI1, MAGI3, MALT1, MAML3, MAN1B1, MAN2B1, MAN2B2, MAP1S, MAP3K1, MAP3K10, MAP3K11, MAP4K4, MAP4K5, MAP7D1, MAPK12, MAPK1IP1L, MAPK3, MARCHF9, MARCKS, MARCKSL1, MARK3, MARK4, MARVELD1, MAST1, MAZ, MBNL3, MBOAT7, MCCC2, MCRIP1, MDFI, ME2, MED15, MED25, MEF2B, MEGF6, MEIS2, MEIS3, MEN1, MERTK, MEST, METTL23, MEX3C, MEX3D, MFAP2, MFF, MFSD12, MGAT1, MGAT3, MGMT, MGP, MID1IP1, MIDN, MIER1, MIER2, MINAR1, MINK1, MKNK2, MLF2, MMD, MME, MMP14, MMP2, MMP24OS, MMP28, MON1B, MOSPD3, MOV10, MPDU1, MPG, MPST, MPZL1, MRC2, MRFAP1, MROH6, MRPL34, MRPL40, MRPS34, MSI2, MSL3, MTHFD1L, MTMR11, MTX1, MUC1, MVB12A, MXD3, MXD4, MXRA8, MYADM, MYD88, MYDGF, MYEF2, MYL6, MYO9B, MYPOP, MYRF, MZT2A, MZT2B, NAB2, NACA, NACAD, NADSYN1, NAGA, NAGLU, NAP1L1, NAT14, NBAS, NCKAP5, NCOR2, NDRG1, NDST1, NDUFV3, NECAP2, NECTIN2, NEDD4, NEDD4L, NEK6, NELFB, NELL2, NEMF, NFATC4, NFIB, NFS1, NHERF1, NHERF2, NHSL2, NHSL3, NIBAN2, NICOL1, NKD1, NLGN2, NME1-NME2, NME2, NME3, NME4, NOL4L, NOP53, NOTCH3, NOX4, NPDC1, NPR3, NRP2, NT5DC2, NTRK2, NUBP2, NUMA1, NUMBL, NUP133, NUP58, NUP62, NYAP1, NYNRIN, OAF, OAT, OBSL1, OCIAD1, ODF2, OGFR, OLFM2, OLFML2A, OPA1, ORAI1, ORAI2, ORAI3, OSBPL10, OSBPL5, P3H1, P3H3, P3H4, P4HB, PABPC1, PABPC4, PACC1, PAK1, PAK4, PAPLN, PAPSS1, PAQR6, PATZ1, PCBP2, PCDH18, PCDH8, PCDHB2, PCDHGA3, PCDHGC3, PCED1A, PCED1B, PCNX3, PCSK1N, PCSK6, PCYT1B, PDCD2, PDE3A, PDE4DIP, PDGFC, PDGFRL, PDIA3, PDIA4, PDLIM2, PDLIM4, PDZD4, PEDS1, PELI1, PELI2, PEX12, PEX6, PFKL, PGGHG, PGLS, PGM3, PHF12, PHLDB1, PHLDB3, PI4KB, PIANP, PIGQ, PIK3IP1, PIM3, PIP4K2A, PIP5K1C, PITX1, PKMYT1, PKNOX2, PKP1, PLA2G2A, PLA2G4A, PLA2R1, PLAGL1, PLAT, PLCB3, PLCG1, PLD3, PLEKHA8, PLEKHG2, PLEKHG3, PLEKHO2, PLK2, PLP1, PLPPR3, PLS3, PLSCR3, PLTP, PLXDC2, PLXND1, PNMA3, PNMA8B, PODXL, POGLUT2, POLR3D, POM121C, POMGNT2, PPDPF, PPIB, PPM1H, PPM1M, PPP1R12C, PPP1R9B, PPP6R3, PRAF2, PRAG1, PRKAR2A, PRKCG, PRKCSH, PRKD2, PRMT2, PROSER3, PRPS2, PRR12, PRR5, PRRC1, PRRC2A, PRRC2B, PRRT1, PRRT2, PRRT3, PSD2, PSMA7, PTBP1, PTCH1, PTGIR, PTHLH, PTK2, PTK7, PTMA, PTMS, PTOV1, PTPN9, PTPRF, PTPRS, PTPRU, PUF60, PUM1, PXDC1, PXDN, PXK, QPRT, QSER1, RAB11FIP5, RAB23, RAB2A, RAB32, RAB34, RAB36, RAB3D, RAB40B, RAB43, RAB4A, RAB5B, RABAC1, RABEPK, RAC3, RALBP1, RARG, RARRES2, RASA4, RASSF7, RAVER1, RBMS1, RBP1, RCC2, RDX, RECQL, RECQL5, REEP4, REG3G, RELL2, RERE, RGMA, RGS19, RHBDD3, RHBDF1, RHOA, RHOC, RHOF, RHPN2, RIC8A, RINT1, RLIG1, RNASEL, RNF145, RNF187, RNF215, RNF26, RNFT2, RNPEP, RNPS1, RPL10, RPL12, RPL13, RPL14, RPL15, RPL17-C18orf32, RPL28, RPL36, RPL8, RPRM, RPS2, RPS28, RPS3, RPS9, RRBP1, RSPO2, RSPO4, RSPRY1, RTL9, RTN2, RTN4, RUSC1, SAMD11, SAMD14, SARM1, SAXO4, SBK1, SBNO2, SCAP, SCARA3, SCARB2, SCRIB, SCYL1, SDC2, SDF2L1, SDR39U1, SEC11A, SEC24D, SEL1L3, SELENOF, SELENOP, SEMA3D, SEMA3F, SEMA4C, SEMA6A, SEPTIN6, SEPTIN8, SERAC1, SERF2, SERP1, SERPING1, SESN3, SETD5, SEZ6L2, SF3A2, SFRP2, SFRP5, SFTPD, SFXN3, SH2B2, SH3BP1, SH3GL1, SH3PXD2B, SH3RF1, SHANK3, SHARPIN, SHC1, SHC2, SHISA5, SHKBP1, SHPK, SIDT2, SIPA1, SIX4, SIX5, SKI, SKP2, SLBP, SLC12A9, SLC13A3, SLC16A10, SLC16A13, SLC18A3, SLC19A1, SLC1A1, SLC1A5, SLC24A1, SLC25A1, SLC25A22, SLC25A29, SLC25A37, SLC25A39, SLC27A1, SLC29A4, SLC2A1, SLC2A10, SLC2A13, SLC2A4RG, SLC2A8, SLC35A2, SLC35B2, SLC35C1, SLC35D1, SLC35F2, SLC38A10, SLC39A3, SLC39A7, SLC43A2, SLC44A2, SLC45A1, SLC45A4, SLC66A2, SLC66A3, SLC7A4, SLC7A8, SLITRK2, SLITRK6, SLMAP, SLN, SLX1A, SMARCD2, SMARCE1, SMIM10L2B, SMIM29, SMO, SMPD4, SMYD3, SNAPC2, SNRPB, SNRPN, SNX18, SNX25, SNX33, SOCS1, SORBS2, SORBS3, SORL1, SOSTDC1, SOX4, SOX5, SOX6, SP1, SP3, SPARC, SPATA20, SPATA2L, SPEG, SPINT2, SPNS1, SPNS2, SPON2, SPPL2A, SPPL2B, SPRED3, SPTAN1, SPTY2D1, SRC, SREBF1, SRGAP2, SRP68, SRP9, SRSF11, SRSF9, SSBP4, SSC4D, SSC5D, SSH3, SSR2, SST, ST3GAL5, STAT6, STAU1, STIMATE, STK10, STK11, STK38L, STMN3, STRA6, STT3A, STT3B, STXBP2, SUCNR1, SUFU, SULF1, SULF2, SUMF2, SUN2, SUPT20H, SURF1, SV2A, SYNGAP1, SYT10, SYT11, SYVN1, TACC2, TAFA5, TAMALIN, TAOK2, TARS2, TBC1D10B, TBC1D16, TBC1D2B, TBC1D8B, TBC1D9B, TCAF1, TCEAL2, TCEAL7, TCF21, TCF3, TCF4, TCFL5, TCP1, TCP11L1, TDP1, TEKT2, TFAP4, TFPI2, TG, TGFB1, TGFBR1, TGIF2, THBS2, THBS3, THOC3, TICAM1, TINF2, TIPE1, TJP1, TKFC, TKT, TLE2, TLE3, TMBIM1, TMCC3, TMED2, TMED3, TMEM102, TMEM121, TMEM123, TMEM130, TMEM132A, TMEM132C, TMEM151A, TMEM160, TMEM176A, TMEM184B, TMEM200B, TMEM214, TMEM219, TMEM221, TMEM25, TMEM254, TMEM263, TMEM35B, TMEM39A, TMEM45A, TMEM63B, TMEM63C, TMEM8B, TMEM9, TMEM98, TMUB1, TNC, TNFRSF1A, TNIK, TNIP1, TNK2, TNNT1, TNPO2, TNS3, TNXB, TOR4A, TP53I11, TPGS2, TPM1, TPM4, TPRA1, TPST2, TPT1, TRAF4, TRIM27, TRIM28, TRIM62, TRIM8, TRIP10, TRO, TRPM4, TRRAP, TSHZ3, TSKU, TSPAN3, TSPO, TTC14, TTC28, TTC3, TTYH3, TWF2, TXNDC5, TXNRD3, TYK2, TYRO3, UBE2D2, UBE2D3, UBE2H, UBE2S, UBE3A, UBE4B, UBTD1, UGDH, ULK2, UNC45A, UNC5B, UNC93B1, USF2, USP19, USP5, VAT1, VHL, VIM, VKORC1, VMA12, VPS51, VPS54, WBP1, WDR24, WDR46, WDR6, WFDC1, WIPF1, WNT2B, WNT9B, WRN, XPO6, XRCC6, XYLT2, YAP1, YES1, YIF1A, YIF1B, YIPF2, YTHDC1, YWHAB, YWHAE, ZBTB7C, ZC3H3, ZCCHC2, ZDHHC8, ZFAND2B, ZFP2, ZMYND8, ZNF385A, ZNF467, ZNF503, ZNF579, ZNF580, ZNF581, ZNF616, ZNF775, ZNF804A, ZNF865, ZNF875, ZSWIM4

Column: develop-150-201899-Dataset1.xlsx-iPSC_v_M_M_up-SYMBOL
Caption: Click here for additional data file
Genes (266): AATF, ABI2, ABRAXAS2, ACAP2, ACBD6, ACO1, ACTR3B, ADAM19, ADAMTS19, ADGRL2, ADGRL3, AGO4, AIDA, AKAP9, ALDH9A1, ANKRD13C, ANKRD17, AP3B1, AP3S2, ARHGAP32, ARID1B, ARID2, ATG10, BBS9, BCL9, BMP2, BMP2K, BTAF1, C5orf22, C9orf85, CACHD1, CAVIN4, CBLB, CBX3, CC2D2A, CD2AP, CDC73, CDH2, CDK13, CDK5R1, CEBPZ, CECR2, CEP350, CERT1, CLASP2, CLCN3, CLOCK, CNOT4, CNTNAP2, COL10A1, COMMD10, COP1, COPB1, COX10, CPNE2, CRLF3, CSNK1G1, CTNNA1, CUL1, CUL3, DARS1, DCLRE1C, DDX46, DDX6, DEPDC1B, DICER1, DIS3, DMAC2L, DNAJA1, DOCK7, ECHDC1, ELF2, ERCC6L2, ERLIN1, ESF1, ETNK1, EXD2, EXOSC6, FAM117B, FAM222B, FAM91A1, FARP2, FBXL5, FBXO30, FBXO5, FBXW7, FHIP2A, FIP1L1, FLVCR1, FNDC3A, FRA10AC1, GABPB1, GALNT3, GFPT1, GINS1, GMNN, GNAI1, GPC6, GPHN, GSK3B, GTF2F2, HBS1L, HEATR1, HECTD1, HIKESHI, HK2, HNRNPLL, ING2, INTS6, IQGAP1, IRF2BP2, KDELR1, KDM7A, KMT2E, KTN1, LAMTOR5, LARGE1, LARS2, LCOR, LDB2, LEMD3, LRBA, LRP6, MAN2A1, MAP3K1, MAP4K5, MAST2, MCC, MED13, MED13L, MEF2A, MIB1, MICU2, MIER1, MREG, MRPL50, MRTFB, MTDH, MTMR9, MTREX, N4BP2L2, NAA15, NAMPT, NANS, NDFIP2, NFXL1, NIPBL, NR1H2, NUFIP1, ORC4, OTULIN, PACC1, PAK1, PAN3, PAQR3, PBX3, PCDHB8, PCNX2, PDE5A, PDLIM5, PGGT1B, PGRMC2, PHC3, PHF21A, PHLDA1, PHLPP1, PIK3CB, PKN2, PLA2G12A, PLAA, PLXDC2, POMGNT2, PPM1A, PPP4R2, PRDM4, PRIM2, PRKAA1, PRKDC, PRPF40A, PRRC2C, PSMD14, PSME4, PTK2, PTPN2, R3HCC1L, RABEP1, RASA2, RAVER2, REEP3, RGL4, RNF145, RNF20, ROCK2, RPS6KC1, RSBN1, RTRAF, RUFY2, SCP2, SEC31A, SERINC1, SESTD1, SETD2, SHLD2, SIK3, SLC23A1, SLC30A9, SLK, SLTM, SMIM10L1, SNX14, SNX16, SOX4, SQLE, STAG1, STRBP, SYNRG, TAB2, TAF3, TASOR2, TATDN1, TBCA, TCF12, TCF4, TEAD1, TFPI, TGIF1, TIAM1, TMEM126A, TMEM135, TMEM209, TPR, TRIM33, TRIO, TSLIG1, TTC17, TUSC3, TUT4, USP24, USP3, USP31, USP45, USP47, VTI1A, WASF3, WDFY2, WDR11, WEE1, WLS, WNK1, WWP1, XPO4, YAP1, ZFYVE19, ZMYM4, ZNF143, ZNF180, ZNF207, ZNF292, ZNF322, ZNF644, ZNF680, ZNF701, ZNF718, ZNF732, ZNF827, ZZZ3

Column: develop-150-201899-Dataset2.xlsx-iPSC_v_M_iPSC_up-ext_gene
Caption: Click here for additional data file
Genes (840): AADACL3, AASS, ABAT, ABHD12B, ABR, ABTB3, ACAT2, ACER2, ACLY, ACSS2, ACTC1, ACTN3, ACTN4, ADAMTS12, ADAMTS15, ADAMTS4, ADAMTS5, ADAMTS8, ADCY2, ADCY8, ADCY9, AFAP1, AFF3, AFP, AGRN, AHNAK2, AIG1, AKAP1, AKNA, ANK3, ANKRD29, ANKRD33B, ANKRD50, ANO1, AP1S2, AP3B2, APCDD1L, APELA, APOB, APP, AQP4, ARAP3, ARHGAP11A, ARHGEF10L, ARHGEF5, ARMH4, ARSJ, ARVCF, ASB8, ASTN1, ATCAY, ATE1, ATF7IP2, ATP1A3, AXL, B3GAT1, B4GALT6, BAG6, BAMBI, BCAR1, BCL6B, BCL9L, BCLAF1, BCR, BEX5, BHLHE41, BHMT, BICDL1, BLCAP, BNC1, BRWD1, BTBD9, C14orf132, C19orf85, C1orf21, C1orf210, C1orf94, CA10, CA4, CA8, CACNA1A, CACNA1I, CACNA2D2, CACNG4, CACNG7, CACNG8, CADM4, CALB1, CALD1, CAMKV, CAPN10, CAPN6, CAPRIN1, CARD11, CAV1, CAV2, CAVIN3, CBS, CBX7, CCDC136, CCDC141, CCDC184, CCDC80, CCL2, CCN1, CCN2, CCND3, CCNJL, CD24, CD248, CDH13, CDH4, CDK14, CDK2AP1, CDK4, CDON, CELF5, CELSR2, CEND1, CENPH, CFAP95, CGN, CHODL, CHPF2, CHRDL1, CHST1, CHST9, CLIP3, CLU, CMKLR2, CNIH2, CNMD, CNN1, CNTN1, CNTN2, COL11A1, COL12A1, COL13A1, COL16A1, COL1A1, COL23A1, COL26A1, COL4A4, COL9A1, COMMD7, CORO1A, CORO2B, CPEB4, CR1L, CRB2, CREB3L1, CREB5, CRIM1, CRYM, CSDC2, CSPG4, CSRP1, CTDSPL, CTNNA2, CTSC, CTXN1, CXCL1, CXCL5, CXCL6, CYBRD1, CYP2B6, CYRIA, DAB2, DACT3, DAG1, DCC, DCLK3, DCUN1D5, DDIT4L, DDX6, DEPDC7, DEPTOR, DGKK, DGKZ, DGLUCY, DHRS3, DIAPH2, DIDO1, DISP3, DLGAP3, DMTF1, DNAJB5, DNAJB6, DNER, DNM3, DNMT3B, DOK4, DPYSL2, DTNA, DTX1, DUS1L, DUSP6, EDN1, EDNRB, EFHC2, EGLN3, EHBP1, EIF2AK4, EIF3K, EIF4E3, ELMOD3, EMILIN1, ENSA, ENTREP1, EPB41L4B, EPCAM, EPHA1, EPHB2, EPHX1, ERBB2, ERRFI1, ETS1, ETV5, ETV6, EXOC3L2, EXPH5, EXT1, FABP3, FABP7, FADS2, FAM110C, FAM124A, FAM131B, FAM169A, FAM171B, FAT2, FAT4, FBXO2, FCHO2, FCHSD1, FDFT1, FERMT2, FEZ1, FGF12, FGF16, FGF2, FGFBP3, FGFR2, FHDC1, FHIP1A, FLNC, FLT1, FLVCR1, FMN2, FNIP1, FNIP2, FOXD3, FOXO1, FOXO4, FOXP4, FRMD4A, FUT9, FXYD6, FZD5, G3BP1, G3BP2, GABARAP, GABBR1, GABRA2, GABRA3, GABRA5, GABRP, GAL3ST3, GALR1, GCNT2, GCNT4, GFOD1, GFRA1, GJA5, GLB1L3, GLRX, GNA14, GNAZ, GNG11, GNG12, GNG2, GNG3, GNG7, GORASP1, GPATCH2, GPD2, GPM6B, GPR162, GPR176, GPR78, GPRC5C, GPRIN2, GRIA4, GRIK3, GRIN2B, GRIN2D, GRK5, GRM1, GRPR, GULP1, H2AJ, HAPLN1, HAPLN3, HAPLN4, HAUS3, HBP1, HDAC7, HDGF, HECA, HECW1, HEG1, HELLS, HESX1, HEXIM1, HHLA1, HK1, HLA-DOA, HMGCR, HMGCS1, HMOX1, HNRNPA2B1, HNRNPC, HNRNPM, HNRNPU, HS3ST2, HS6ST1, HSD11B2, HSP90AA1, HSPA2, HSPB8, HYCC1, IDO1, IFITM2, IGSF10, IGSF21, IL1RAP, IL27RA, IL6R, INAFM2, INHBA, INO80D, INSYN1, INVS, IQSEC2, IQSEC3, IRAK3, IRS4, ISY1-RAB43, ITGA1, ITGA9, ITIH5, ITM2C, ITPR2, ITPRID1, JADE1, JAK3, JAKMIP2, JARID2, JAZF1, JPH4, JUN, KATNBL1, KBTBD7, KCNA1, KCND3, KCNJ2, KCNJ6, KCNK5, KCNS3, KDELR3, KIAA0930, KIF13A, KIF21B, KIF5C, KIRREL1, KIRREL2, KLF7, KLHDC7A, KLHDC8A, KLHL29, KLHL7, L1CAM, L1TD1, LARP7, LATS2, LCP1, LEFTY1, LEFTY2, LHFPL6, LIPA, LITAF, LMCD1, LMOD1, LMTK1, LNX1, LOX, LPAR4, LPL, LRATD2, LRIF1, LRP10, LRP8, LRRC15, LRRC4B, LRRC55, LRRTM4, LTBP4, LYPD3, MACF1, MAF, MAGED4B, MAGEE1, MAGEL2, MAMDC2, MAML2, MAP1A, MAP3K5, MBOAT1, MDFI, MED12L, MED13L, MED9, MGAT3, MICAL1, MME, MMP24, MMP9, MOB3C, MORF4L1, MRAP2, MRGPRF, MSC, MT1F, MT1G, MT1H, MT1X, MTHFD2L, MUC1, MUC3A, MXD4, MYADM, MYCN, MYLIP, MYMX, MYO18A, MYOCD, NACAD, NADSYN1, NAP1L2, NAP1L3, NAP1L5, NAV1, NAV3, NCCRP1, NDUFB10, NECAB1, NECTIN2, NECTIN3, NEDD4L, NEDD9, NEK3, NES, NET1, NEURL1, NFE2L3, NGFR, NHSL2, NIPAL3, NLGN3, NLGN4X, NLK, NLRP10, NMNAT2, NOVA2, NPPB, NPR1, NRBP2, NRK, NRP2, NSG1, NTN4, NTRK3, NXPE3, NYNRIN, OBSL1, OGFRL1, OPA1, OR52A1, ORAI2, OSBPL10, OXTR, P2RY1, PABPN1, PADI2, PAFAH1B3, PAK3, PALM2AKAP2, PALM3, PARP6, PBX1, PCDH1, PCDH7, PCDHB12, PCSK5, PCSK9, PDE2A, PDE3A, PDE4B, PDE4DIP, PDGFB, PDGFD, PDGFRA, PDGFRB, PDPN, PDZD2, PDZD4, PELI2, PFKM, PGAM1, PGBD5, PGGHG, PGM2L1, PHACTR2, PHC1, PHF19, PHF21B, PHLPP2, PHYHIP, PIANP, PIF1, PIM2, PIP4P2, PIPOX, PKHD1L1, PKP1, PLA2G3, PLA2G4A, PLAU, PLEKHA2, PLEKHA6, PLEKHG3, PLEKHG5, PLP1, PLPP1, PLSCR3, PLXNC1, PNMA8C, PNPLA6, POLR3G, POU2F2, POU3F1, PPM1B, PPP1R17, PPP2R2B, PPRC1, PRDM14, PREPL, PRKAR2B, PRKCB, PRMT1, PROCR, PROKR2, PRPF39, PSENEN, PTAR1, PTCH1, PTGS1, PTMA, PTN, PTPRD, PTPRN, PWWP2A, RAB15, RAB17, RAB20, RAB24, RAB3B, RAB42, RAF1, RAI14, RALB, RAPGEF2, RAPGEF5, RASA3, RASAL2, RASD2, RASGRF2, RASL11B, RASSF5, RBM4B, RBPJ, RBPMS, RECK, RFLNB, RGMA, RGS2, RGS3, RGS5, RIF1, RIPOR2, RIPOR3, RMI2, RND3, RNF112, RNF152, RNF217, RPL22L1, RPUSD3, RRAGD, RRAS2, RSRP1, RTN4, RUNX1T1, RYR1, RYR2, S100A13, S100A16, SALL2, SBSPON, SC5D, SCGB3A2, SCIN, SCNN1B, SCNN1G, SCUBE1, SDC2, SEC14L1, SEC14L5, SEC24D, SELENOM, SEMA3A, SEMA3F, SEMA6B, SEMG1, SENP2, SEPHS1, SEPTIN9, SERPINB3, SERPINB4, SERPINE1, SERTM1, SFRP1, SGK1, SH2D5, SHC3, SHISA2, SHISA7, SHROOM3, SHROOM4, SIM1, SIRT6, SIX2, SKA2, SKIL, SLC10A3, SLC12A8, SLC16A10, SLC17A9, SLC19A3, SLC1A3, SLC24A2, SLC29A1, SLC2A12, SLC2A6, SLC30A3, SLC35E4, SLC37A2, SLC38A2, SLC39A10, SLC41A1, SLC45A1, SLC4A8, SLC50A1, SLC6A6, SLC7A14, SLC7A3, SLC7A8, SLC8A1, SLC8A3, SLITRK1, SLITRK3, SLITRK4, SMAD6, SMIM10L2A, SMIM10L2B, SMPDL3B, SNAPC2, SNN, SNPH, SNTG2, SNX5, SOBP, SOCS1, SOCS3, SON, SORBS2, SOX3, SPATS2L, SPEG, SPG7, SPIB, SPINK9, SPP1, SPRY1, SPRY3, SPRY4, SPTSSB, SREBF2, SRRM3, SRSF3, ST8SIA6, STAC, STAC2, STC1, STK10, STOM, STPG4, STX1B, STXBP1, SYNGR1, SYNPO2, SYP, SYT1, SYT11, SYT16, SYT4, SYTL2, TAFA4, TAGLN2, TCEAL4, TCEAL5, TCF12, TCF15, TCF19, TCF7L2, TCOF1, TEK, TENM3, TERF1, TFDP2, TFPI2, TGIF2, THBS1, THY1, TIMP4, TINAGL1, TKT, TM4SF18, TMEM106C, TMEM121B, TMEM125, TMEM132B, TMEM132D, TMEM151B, TMEM178A, TMEM18, TMEM200A, TMEM26, TMEM35A, TMEM47, TMEM63C, TMEM8B, TMOD2, TMSB4X, TMT1A, TNFAIP2, TNFRSF11A, TNFRSF8, TNIK, TNIP1, TNNT1, TP53I11, TPH2, TPM1, TRAPPC8, TRDN, TRERF1, TRHDE, TRIL, TRIM2, TRIM22, TRIM5, TRIM58, TRIML2, TRPC6, TSEN54, TSHZ3, TSLIG3A, TSPAN2, TTC23, TTC39C, TTC9, TTN, TUBA1A, TUBB4A, TULP1, TXNRD2, TYRO3, U2AF1, UBALD2, UCHL1, UCP2, UGP2, UNC13A, UNC5D, UPRT, USO1, USP32, USP44, USP9X, UTF1, VASH2, VAV3, VCL, VDR, VIL1, VSIG10L, VSNL1, VWA1, VWA3B, WDR91, WNK1, XYLT1, YIPF4, ZBTB3, ZBTB44, ZDHHC22, ZMAT4, ZNF184, ZNF283, ZNF385D, ZNF398, ZNF483, ZNF525, ZNF738, ZNF749, ZNF860, ZSCAN10, ZSCAN2, ZSWIM3

Column: develop-150-201899-Dataset2.xlsx-iPSC_v_M_M_up-ext_gene
Caption: Click here for additional data file
Genes (624): ABCD1, ABCF1, ABHD17B, ABITRAM, ACCS, ACTA2, ADAMTS16, ADAMTS19, ADAMTSL2, ADGRL2, ADGRV1, AGFG2, AK2, AKNA, ALDH1L2, ALDH3A2, ALK, ALPG, AMN1, AMOT, ANG, ANKRD11, AP2B1, APC2, APCDD1, API5, APLP2, APOBEC3B, APOBEC3F, ARFRP1, ARHGAP10, ARL4C, ARPC4, ASNS, ASS1, ATP5PF, ATP6V1H, ATXN10, ATXN2L, AXIN2, B3GNT7, BAG1, BAG2, BAHCC1, BAIAP2, BBS1, BBS9, BCDIN3D, BCHE, BCL2L1, BCL7A, BMI1, BMP2K, BNIP3, BTRC, BUB1, BUD31, C15orf61, C5orf63, C7, C9orf85, CA2, CADM1, CAMK2D, CARS1, CASZ1, CCDC167, CCDC169, CCDC170, CCDC3, CCDC90B, CCL5, CCNA1, CCNB1IP1, CCNC, CCND1, CCNT1, CD1D, CD44, CDC14B, CDH1, CDH11, CDK13, CDX1, CDX2, CEBPG, CEMIP2, CEP19, CEP290, CEP95, CHD3, CHMP4C, CKMT1B, CLDN1, CLDN15, CLDN7, CLIC6, CLK3, CNBP, CNIH3, CNKSR3, CNTFR, CNTNAP2, COL1A2, CPXM2, CRABP2, CSAD, CSK, CTCFL, CTDSP1, CTSB, CYP1B1, CYS1, DACT1, DBNL, DCAF13, DCAKD, DCLK1, DCLK3, DCTN4, DDB2, DERA, DGUOK, DHRS7, DKK1, DKK4, DMD, DNAH9, DNAI3, DOCK8, DPP10, DPYSL2, DRAM2, DSP, DST, DTD1, DUSP10, DYNC2I1, ECHDC2, EDAR, EEF1D, EFEMP1, EFHD1, EFNB2, EGFLAM, EIF1, EIF2A, EIF3B, EIF4A2, ENOSF1, EOMES, EPB41L3, EPB41L5, EPHA4, EPOP, ERBB4, ERICH2, ERMAP, ERP29, ESYT2, ETV1, EVX1, EXOC6, EXOC7, EZH2, F13A1, F2RL1, F8, FAAP24, FAM167A, FAM204A, FAM53B, FAM76B, FBXL13, FBXL14, FBXL6, FBXO17, FBXO5, FBXO9, FBXW4, FERMT1, FGF18, FGF19, FGF8, FIRRM, FLNB, FLT4, FNDC3A, FOXA2, FOXB1, FOXH1, FST, FZD1, FZD10, GABRB2, GAD1, GALNT13, GATA4, GBX2, GCFC2, GLDC, GLYR1, GNA12, GNAI1, GNAL, GOLGA8B, GOSR2, GOT1, GPCPD1, GPR50, GRB14, GREB1L, GSTM2, GSTO1, GSTO2, GSTT1, GSTT2B, GTF2I, H6PD, HAUS2, HERC3, HES2, HEY2, HGSNAT, HINT1, HIRIP3, HMGCL, HNRNPDL, HNRNPUL1, HOXA1, HOXB2, HPGD, HS1BP3, HUS1, ID2, IDH1, IDH3A, IFRD1, IFT172, IGFBPL1, ILDR2, INVS, IPCEF1, IPO4, IQCB1, IQCH, IRX2, JCAD, KCNB1, KCNG1, KCNH8, KDM4D, KDM6B, KLF11, KLF13, KLF18, KLF5, KLHDC4, KLHL23, LAMC1, LDB2, LEF1, LETMD1, LIAS, LIG3, LIX1, LMO7, LONRF1, LSM11, LSM14B, LTK, LUC7L, MACC1, MACROH2A1, MACROH2A2, MAL2, MAN2A2, MAOB, MAP2K5, MAP7D2, MAPDA, MARCHF8, MBNL3, MCC, MCOLN3, MED1, MED10, METAP1D, METTL27, METTL2A, MFSD1, MFSD11, MIXL1, MKS1, MKX, MLLT6, MMP2, MNS1, MNX1, MPP1, MRPL43, MRPS5, MSI1, MSI2, MTCL2, MTHFD1L, MTHFD2, MTX1, MVB12B, MYCL, MYF6, MYO5B, NAA30, NARS1, NAV2, NBPF1, NBPF12, NBPF15, NBPF8, NBPF9, NCOA4, NCOA6, NDUFS4, NEBL, NEFL, NEK9, NFE2, NFKBIB, NFU1, NHSL3, NIN, NIPA1, NIPA2, NKD1, NKX1-2, NKX6-1, NMNAT3, NODAL, NOTUM, NPAS2, NPM3, NQO2, NTN1, NTPCR, NUP107, NVL, NXF1, NXN, ODC1, OGDHL, OLFML3, ORC5, OS9, P2RY11, P3H2, PAAF1, PABIR2, PARP12, PCCB, PCDHA8, PCGF1, PCK2, PCLAF, PCM1, PCNP, PCSK1, PDCD11, PDK1, PGD, PHF10, PHF7, PHGDH, PHLDA1, PHOSPHO2, PIGH, PIGP, PIK3R1, PINK1, PITX2, PLD3, PLIN2, PLPP2, PLSCR1, PMEPA1, PNMA2, POLD3, POLM, POLR1D, POPDC1, PPIA, PPM1A, PPP1R16A, PPP1R2, PPP1R3B, PRKAB1, PRKCSH, PRKG1, PRR15, PRTG, PSAT1, PSMD7, PSMD9, PTCHD4, PTK7, PTPN14, PTPRZ1, QSOX1, R3HDM2, RAB10, RAB25, RACK1, RAD50, RAD51, RAI1, RARA, RBBP4, RBM20, RBM39, RBM6, RBP1, RC3H2, RCC1, REEP4, RELA, RELL1, REST, RET, RETSAT, RFFL, RGMB, RGS6, RHBDD2, RHOB, RHOBTB3, RIOK3, RIPK4, RNF170, RNF19B, RNF43, RNFT1, RNPS1, ROR2, RPL10A, RPL12, RPL13A, RPL3, RPL37, RPLP0, RPRM, RPS12, RPS15A, RPS20, RREB1, SALL1, SALL3, SAP18, SARS1, SCRIB, SCRN3, SELENOS, SEMA3C, SERAC1, SERPINB9, SETD4, SF1, SFR1, SFXN4, SGCD, SH3KBP1, SH3RF3, SHISAL2B, SIPA1L1, SIPA1L2, SIRPA, SKAP2, SKOR1, SLC1A4, SLC1A5, SLC25A6, SLC34A2, SLC35F1, SLC35G1, SLC3A2, SLC41A3, SLC44A2, SLC47A1, SLC52A3, SLC6A7, SLC7A5, SLC9A7, SLC9B2, SLCO2A1, SLCO4C1, SMARCA2, SMG9, SMOX, SMPD3, SMYD2, SNRNP70, SNRPB, SNX25, SNX6, SNX9, SOCS2, SOD2, SOHLH2, SOX14, SP5, SP8, SP9, SPA17, SPAG9, SPATA18, SPDYE3, SPEN, SSTR1, STAM2, STAT1, STIM1, STMN2, STOX2, SUPT16H, SUPT20H, SUSD2, SYPL2, SYT1, SYT6, TAC1, TACR3, TADA2A, TAF1D, TAX1BP1, TBC1D5, TBX3, TBXT, TCERG1, TCF12, TCF7, TCHP, TCP1, THBS2, THSD4, TIRAP, TKFC, TLL2, TM9SF2, TMEM101, TMEM123, TMEM132C, TMEM144, TMEM179B, TMEM209, TMEM38A, TMEM51, TMEM62, TMTC1, TMX2, TNFRSF11B, TNFRSF19, TNRC18, TPM1, TRA2A, TRABD2A, TRIM13, TRIM36, TRIM66, TRIM8, TRPM3, TSLIG1, TSPAN18, TSPAN5, TTC14, TTC17, TUBB2A, TUBB2B, TXNL4B, UBA2, UBE2D2, UBE2D3, UBXN2B, UNC13B, UNC93A, UROD, USP3, VAPB, VAT1L, VCAN, WDR41, WLS, WNT10B, WNT5B, WSCD1, YIF1B, YJEFN3, YTHDF2, ZBTB10, ZC3H18, ZC3H8, ZDHHC14, ZEB2, ZFAND1, ZFAND3, ZFHX3, ZFP64, ZIC1, ZIC2, ZNF106, ZNF195, ZNF296, ZNF37A, ZNF385C, ZNF516, ZNF518B, ZNF521, ZNF577, ZNF589, ZNF655, ZNF664, ZNF862, ZNG1A, ZNRF1, ZNRF3, ZSWIM5, ZYG11A
